Paper: PMC4631466
Gene lists read by software from the paper's tables and supplementary files (Rummagene). Names were converted to human gene symbols, whatever the organism studied; row order is not kept.

Column: peerj-03-1360-s002.csv--EnsembleID
Caption: on sex chromosomes (based on BioGRID (Stark et al., 2006; Chatr-Aryamontri et al., 2015); **Table S2**  Click here for additional data file
Genes (17): PNMA8A NLRP2 BCL11B SDC1 CAVIN3 INHBA PHKA1 TMSB4Y MYOC AQP9 PC PNPLA4 MAGEE1 EIF1AY THY1 RPS4Y1 TUBB6

Column: peerj-03-1360-s002.csv--Symbol
Caption: on sex chromosomes (based on BioGRID (Stark et al., 2006; Chatr-Aryamontri et al., 2015); **Table S2**  Click here for additional data file
Genes (31): PC TUBB6 TIMP1 IGSF1 RBBP7 PHKA1 INHBA IRS4 SDC1 SSR4 TMSB4Y IKBKG PNMA8A RPS4Y1 ARAF CAVIN3 EIF1AY CASK MAGEE1 THY1 RPS4Y2 HUWE1 FATE1 AQP9 PNPLA4 UBL4A NLRP2 SUV39H1 BCL11B MYOC HDAC6
